Source: Rummagene, which extracts columns of genes from supplementary tables. Genes are given as human symbols even where the study used another organism, and not in the table's order.

Genes (8): HOXD9, LHX3, SLC5A7, HOXA5, FOXP1, HOXC6, ALDH1A2, HOXC8
Column: v1.xml--primers

Paper: PMC3711539
